Paper: PMC7849752
Source: Rummagene, which extracts columns of genes from supplementary tables. Genes are given as human symbols even where the study used another organism, and not in the table's order.

Column: 2019_242693_ARAI_SUPPL_TAB2.xlsx-Table_S2-Unnamed_1
Genes (714): ATP2B4, CDC34, IL10, ITGA5, CREB5, RAB24, NLK, TRAP1, TXNRD1, CSF3R, KPNA2, NSD3, SCUBE3, RLIM, THY1, CSF3, ITGA2, SMAD4, RAC1, PIK3R3, VNN2, NFIB, XRCC4, RAD51C, ASXL1, IGF1, CEBPG, KIT, NHLH2, IL31RA, PHOX2B, NQO1, SMC1A, STK25, HIPK1, TGFB3, MCL1, CXCR4, RAD51, CDC6, PPARGC1A, ETS2, AICDA, ZFPM1, GPX3, ANG, IL33R, ADD1, CAV1, FOSL2, SGIP1, IL6, STAT5A, NOX1, IL12B, NPM1, SOD1, APOBEC3G, CDC20, PAX2, DPPA4, ISL1, PDHA2, CD86, GSK3B, TIMP3, SMURF2, TNF, RBPMS, GAPDH, GP1BA, ITGA3, VEGFA, SSBP1, TAB2, SLC35A2, IL6ST, TBXT, BLM, KCNH6, FZD1, SPARC, MBNL1, PTPN11, FH, TLR3, NOTCH2, PGLS, IL2, LOX, CKS2, CHST15, WNT8A, CAST, CHCHD7, MYB, IL4, TRIM10, RORC, ITGAM, FZD7, CD44, PDK1, HK2, LAMTOR5, PFKM, WNT7B, IPCEF1, CHMP4B, CUL3, ITGB1, PITX2, JAG1, BMP7, BRIP1, CDK5R1, IRX5, EME1, MSI2, KPNB1, WNT8B, HDAC4, MAML3, CD36, YES1, AMHR2, VASN, IL13, SOCS2, APBA1, RARB, HOXB5, BRCA2, PIM1, CSF1, IKZF2, SMAD3, VCAM1, PDGFRA, CCNT2, MME, DAAM1, CDC42EP3, STAT4, HDGF, ECHDC2, MDC1, ID2, XRCC5, CD9, MYH10, SPP1, GSR, TUBB2A, HIF1A, HBZ, WNT4, NOX4, STAT3, WNT2B, PTPA, KITLG, HOXC6, CCR1, SLC14A1, WNT3A, SOX5, LIG4, ID3, WBP4, TGFB1, LUC7L3, MDH2, TIMP2, ARRB2, DHRS3, SRD5A3, IL34, OPRM1, PRNP, POLD2, FN1, FOXA1, SOCS3, PRPS1, RGN, ITGB7, OSM, LAMP1, CAT, TFEC, TACC1, STAT1, PCBP4, RORA, CD38, HOXB6, CLU, B3GNT5, SHOX2, GPX1, NECTIN2, SLC26A9, FLT3, MAPK10, THBS1, PCNA, JUN, LDHA, NDRG2, ANK1, VNN1, FLNA, AGTR1, ALDOA, RPE, LMO2, ERG, ADD2, NCAM1, CUL1, SMAD7, SELENOS, CCNB2, MAP2K1, PNLIPRP1, MAP3K7, POLD1, CDKN1B, ZC3H12A, CD3D, SLC26A7, MAP4K3, IDH2, UBE2B, KLHL13, PRPS2, WNT6, LYST, APC, MAP4K4, MUS81, THBS3, ACTR1A, ITGA4, FOXO3, MYT1, CSNK1A1, RBPJ, MAP2K5, TFRC, TMOD1, DAB1, PDK3, GCLC, CCNB1, RHOB, GATA6, PFKL, IL6R, ALDOB, RPA4, CDK1, ITGA2B, MIXL1, GTF2H1, CDC42, CACNB2, RGS18, TPI1, EPB42, DLL4, CDKN1C, S1PR2, WNT1, NDUFA6, CXCL13, WNT10B, KCNJ13, WNT5A, PRELID1, DLD, CISH, RAD50, GFI1B, PECAM1, ELANE, ENO3, PIM2, WNT9A, JAK2, CSNK2B, TWIST1, LYL1, MCM3, CREB3, ABL1, DCTN2, ITGA7, POLL, SMURF1, VTN, ENOX1, VWF, CREBL2, ABCC1, MCM4, DNTT, DLAT, TGFBI, ZW10, PDLIM1, CTNNA3, APOO, CCNH, CDK7, FZD5, WDR81, NOX3, ENG, ATM, ORM2, CREBBP, SIX1, CEBPE, RAB3C, BNC2, RPA3, CELF4, CHD2, ITGAE, MGST1, RUNX1T1, NHEJ1, EPAS1, TXN, IKZF4, PDHA1, NRAS, FOXO1, FLT3LG, CMAS, CALD1, ANAPC4, CDH5, PNKP, FES, SMAD2, NR4A1, PTCH1, BDH1, MAP4K1, INHA, LSP1, TPM3, SOX4, IL1A, FBXW7, GPI, STAT6, AZIN1, PTPRC, CCNF, RBFOX1, TIE1, ROCK1, CD164, NCOA6, CS, KLF12, FMO1, GATA1, HOXC12, KDR, HLX, CD47, SLAMF1, SPTA1, CUL2, ELAVL4, FHL1, SLC68A1, HOXA2, ENO1, IGF2, KDM3A, XRCC3, CD48, ACE, ANLN, SUCLA2, LHX6, PRDM1, GYPA, KLF5, MBP, HHEX, TXNRD2, MSX1, JUNB, NFATC2, LEF1, WNT7A, FOXO4, WNT2, LIMK2, RAD52, CAPN1, PDK4, RUNX1, IGF1R, FOXP2, OSMR, SIRT1, CTNNB1, MEIS1, SMAD5, HDAC5, STIM2, NEK6, IL3, FZD2, CCL27, APOBEC3H, VIP, KLF1, TCF12, THBS2, EGLN2, WNT11, MITF, CBL, CXCR5, LIF, SBNO2, RAD54L, RAD51B, MAPK8, EIF4EBP1, GRID2, APOBEC3A, TGFBR1, XRCC6, ITGA6, MPO, CEP57, CNRIP1, CHD7, EN1, PRKCZ, PPARG, ETS1, IRAG2, STC2, NCDN, AGTR2, FZD6, DLL1, PELI2, SOD2, LDHB, MEIS2, MMP9, BMP6, PRDX4, NUMB, PRKDC, SKI, MAL, PF4, MCM5, GADD45B, CSNK2A2, G6PD, MPV17L, PNMT, ITGB3, PTPN6, GLRX2, APOBEC2, HOXA10, BCL11A, SCAF4, APOBEC3C, PAX6, SELP, APOBEC3F, GPX4, ATF4, CDK6, PRDX6, ACO2, OGDH, DCAF11, SPN, PILRB, LIG1, CCNA2, CKS1B, RAD54B, CSF2, FLT1, CDKN1A, SPI1, ORC6, CDK2, SELE, SOCS5, THPO, SPRY4, NDE1, ATN1, LAMP2, NTF4, PRDX2, CTCF, PIK3CG, BCR, DDX11, HPRT1, SLC18A2, ICAM4, SOCS1, POLD4, TIMP1, NRP2, ID1, APOBEC1, TBX5, CEBPA, CREM, CD34, HOXC10, SUSD1, IL20, ELAVL2, WNT5B, H2AX, TSPO, STAT2, NKX2-1, NUMA1, FEN1, DNM2, PFKP, HOXB2, ADAMTSL1, TP53BP1, TOB1, NOTCH4, APOBEC3D, CBFB, MAPK9, RAP1B, RPA2, DDB1, MPL, MAP4K5, APTX, HOXB9, SDHA, ANKS1B, GLRX, NUFIP2, LAMP3, FBXW5, GADD45A, GCLM, BCL2L1, CTHRC1, FZD4, EYA4, PCF11, VAV1, LIFR, JAG2, SKP2, NOTCH1, TLX2, APOBEC4, CCND2, INHBA, BMP4, SMAD1, PGK1, CEBPB, GABPA, SPTB, BMI1, EIF5A, SLC8A3, NOS2, VPS18, ECT2, TCF7L2, PDK2, BABAM2, TGFB2, SMAD6, TGFBR2, EPOR, PLEKHG6, NDUFB4, VIM, MRE11, KDM1A, CCND1, CD80, CHMP2A, SRC, DMD, HOXB8, CDKN3, PLAU, TSC22D3, SOD3, HMOX2, ANAPC2, CD14, HDAC7, SLC2A3, TLR4, ZMYND8, ACP5, IL11, ETV6, EPO, HOXC4, TEK, ADM, CDK4, CD27, SH2D2A, POLD3, ATOX1, TGFA, CDKN2D, NDUFS2, VRK1, NR5A2, DENND1B, RPA1, BRCA1, CALM2, LIN28A, PRDX1, FAS, GLA, PDP1, APOBEC3B, WNT10A, LTF, SUMO1, TNFSF11, ACVRL1, ERCC2, GFI1, WNT16, CCNG1, NBN, ANGPT1, EP300, SLC4A1, NOS3, CCNE1, TERT, CYBB, SFXN1, SERTAD1, SH2B3, BCL2, SRSF2, TNC, HK1, MSRA, MNAT1, TLN1, SRXN1, TUBB2B, XRCC2, BCL6, CCNT1, ASH2L, CACNA1C, CSNK2A1, MCM2, FGF13, FLI1, STAT5B, PAX5, BIRC5, GATA2, MAPK1, HOXB4, GTSE1, AP3S1, CDC16, LAMA3, GRIN2B, TNFSF13B, SIRPA, MASTL, TAL1, CAVIN2, ENO2, IL25, ELK3, SMAD9, HOXA1, IL3RA, CCDC124, GATA3, NOX5, GADD45G
